Paper: PMC9306518
Gene lists read by software from the paper's tables and supplementary files (Rummagene). Names were converted to human gene symbols, whatever the organism studied; row order is not kept.

Column: CNCR-128-1937.nxml--Gene
Caption: previous large‐scale GWASs were compared with the current study to identify replicated targets (Table **1**)  Replication of Previous HNC Genome‐Wide Association StudiesHPV‐Positive HNCADH1BZNRD1ASPHLA‐DQB1CCHCR1LHPPOR52N2/TRIM5GPN1CLPTM1LCDKN2B‐AS1LAMC3GALNT14MUC21HLA‐DQA1HaplotypeRTTN
Genes (9): CCHCR1, LAMC3, LHPP, CLPTM1L, MUC21, GALNT14, ADH1B, GPN1, RTTN
